Gene lists read by software from the paper's tables and supplementary files (Rummagene). Names were converted to human gene symbols, whatever the organism studied; row order is not kept.

Genes (307): AAR2, ABHD2, ACOT7, ADAM18, ADAM7, ADAMTS2, ADARB2, ADCK5, ADGRA1, AGBL1, AJAP1, AKT3, AMPH, ANKFN1, APIP, ARHGEF7, ASB18, ASIC2, ASXL1, ATP11A, ATP6V1G2, ATP8B4, ATPSCKMT, B3GALNT2, BRF2, BRI3BP, BRINP2, CA10, CACNA1H, CACNA2D4, CALD1, CAMK1D, CAMSAP3, CARD11, CASP14, CCDC163, CCDC3, CCDC57, CCDC85A, CCDC93, CCT5, CCT8L2, CD300E, CDC14C, CDH15, CDH4, CDK5R1, CELF4, CLC, CLIP2, CNIH3, CNP, CNTNAP2, COL23A1, CRYBB2, CSMD1, CST9L, CTNND2, CUX1, DDR2, DEFA4, DEFA6, DEFB119, DIP2C, DLGAP2, DOK6, DPP10, DPP6, DSCAM, E2F7, EBF3, EFNB2, EGFL8, EIPR1, ELFN1, ELMO1, ELSPBP1, EPHB6, ETV1, ETV6, FAM193A, FCRL1, FDFT1, FPR2, GALNT17, GALNT9, GAS7, GDF15, GIMAP4, GIMAP7, GPR37L1, GPRC5A, GRIN2A, GRM8, HDAC4, HIP1, HLA-DOA, HNRNPA2B1, HOXA3, HOXB2, HS3ST2, HS3ST3B1, ICA1, IDI2, IFFO1, IGF2BP2, IKZF1, IL15RA, IL17RE, ITSN2, JADE1, KCNG1, KCNQ2, KCNQ3, KIAA1549L, KIR2DS4, KIR3DL1, KIR3DL3, KMT2C, KNDC1, KRTAP10-5, KRTAP10-8, KSR2, LCE1A, LELP1, LHFPL3, LHFPL4, LILRB1, LRTM2, MAD1L1, MBP, MCF2L, MEDAG, MFAP2, MFAP3L, MGAM, MMACHC, MPPED1, MTHFD1L, MUC16, MUC5B, MYO1B, MYO9B, MYOCD, MYOM2, MYT1L, NEUROD6, NFE2, NFKBIL1, NKAIN3, NLRP11, NLRP13, NLRP4, NLRP8, NMRAL1, NOS1, NPAP1, NPSR1, NRG1, NRP2, NSL1, NTF3, NTM, NUP210L, OR10H2, OR2A2, OR3A2, OR7D4, OR7G3, OR9A4, PAK2, PAPPA2, PCP4, PDE4B, PDE6B, PDE7B, PEG3, PIGB, PLA2G2A, PLXNA2, POM121L12, POU6F2, PPARG, PPP1R17, PPT2, PRAME, PRAMEF20, PRKAG2, PRKAR1B, PRKCA, PRKCB, PRRT1, PRSS1, PRSS58, PSMD6, PSMG3, PTCD3, PTPRN, PTPRN2, RAB11FIP3, RBBP8NL, RBFOX1, RBFOX3, RGS7, RGS8, RGSL1, RIMBP2, RPS6KA2, RPS8, RTL1, RUFY3, RXRB, RYR2, SALL1, SASH1, SCCPDH, SDK1, SEC61A2, SERPINE2, SFSWAP, SGCZ, SH3TC1, SHANK2, SHISA6, SIRPB1, SLC1A6, SLC26A4, SLC35F3, SLC39A7, SLC6A18, SMOC2, SMYD3, SNTG2, SNX25, SPACA7, SPATA2, SPATS1, SPHKAP, SPRR1A, SPRR2A, SPRR2B, SPRR2D, SPRR2E, SPRR3, SPTBN1, SPTLC2, SRGAP2, SRSF5, STARD13, STK10, SUN5, SYNDIG1, SYT11, SYT16, TAS2R38, TAS2R39, TATDN3, TBC1D1, TBC1D16, TBCE, TEX29, TKTL2, TM4SF19, TMCC3, TMEM132C, TMEM132D, TMEM177, TPO, TSHZ2, TSPEAR, TTC3, TTYH2, UGT1A10, UGT1A3, UGT1A4, UGT1A5, UGT1A6, UGT1A7, UGT1A8, UGT1A9, UNK, UPP1, URB1, VIPR2, VPS13D, VSTM2A, WDFY2, WDR46, WSCD1, XKR4, XXYLT1, YWHAG, ZBTB16, ZBTB18, ZBTB20, ZIM2, ZIM3, ZMAT4, ZNF423, ZNF479, ZNF610, ZNF667, ZNF697, ZNF716, ZNF793, ZP1, ZSCAN18
Column: 12916_2017_851_MOESM1_ESM.xls-S9-Unnamed_6; 12916_2017_851_MOESM1_ESM.xls-S17-Unnamed_7

Genes (34): CAB39, CCNL1, COL24A1, CXCL9, EML4, GATM, GBP5, GDF15, GZMK, HLA-DMB, HMGN5, IFI27, IL27RA, ISG20, JAML, LGALS2, MIER1, NR0B1, NUDT10, ODF2L, PCDH11Y, PHLDA2, PLAC8, PNISR, PTPRE, RNASE1, SCD5, SLC26A4, SORBS1, TRAF3IP3, TTC39A, VMP1, WIF1, XCL1
Column: 12916_2017_851_MOESM1_ESM.xls-S10-Unnamed_2

Genes (615): A2M, ABLIM1, ACAD9, ACADSB, ACOT7, ACSL3, ADAM9, ADAMDEC1, ADAMTS1, ADAMTS4, ADGRA3, ADGRL3, ADH7, ADI1, ADIRF, AEBP1, AGPS, AHNAK, AHNAK2, AIM2, AJUBA, ALDH1A3, ALDH2, ALDH3A2, ALG11, ALOX12, ANK3, ANKRD35, ANKS1B, ANXA5, ANXA8, AP1S2, APIP, APOBEC3A, APOC1, APOD, APOLD1, AR, AREG, ARHGAP15, ARHGAP18, ARHGAP23, ARL1, ARMC9, ARMCX3, ASAH1, ASNS, ASPA, ATM, ATP13A5, ATP1A2, ATP5MG, ATP6V0D2, ATP6V1C1, ATP6V1H, B3GNT2, BBOX1, BCAT1, BCL11A, BCL2A1, BCL6, BET1, BEX5, BHLHE41, BIRC2, BMP7, BMPR2, BRIP1, BRIX1, BSPRY, BST2, BUB1, C14orf132, C14orf39, C19orf33, C1GALT1, C1QA, C1QB, C1orf21, CA12, CA13, CALU, CAPRIN1, CAPZA2, CBX3, CBX7, CCDC167, CCDC3, CCDC50, CCDC90B, CCL18, CCL27, CCN2, CCPG1, CCRL2, CD1A, CD247, CD28, CD36, CD3D, CD47, CD48, CD53, CD58, CD83, CDC16, CDC50B, CDH19, CENPN, CENPP, CERS3, CFLAR, CGNL1, CHMP5, CHST11, CLEC2D, CLEC4E, CLIC4, CNIH3, CNN3, CNTNAP3, COL24A1, COL4A5, CORO1C, COTL1, CPB2, CPVL, CRYBG3, CRYM, CSGALNACT1, CTHRC1, CTNNBIP1, CTSA, CTSB, CTSL, CTSS, CUL4B, CXCL1, CXCL10, CXCL11, CXCL14, CXCL2, CXCL3, CXCL8, CXCL9, CXCR4, CYB5R4, CYBB, CYCS, CYP2E1, CYP3A4, CYP3A5, CYP3A7, CYP4B1, CYP4V2, CYRIA, CYTH3, DACT2, DCDC2, DDR1, DEFB1, DGCR2, DHCR24, DHFR, DLG3, DLG5, DLGAP1, DMD, DNASE2B, DNM1L, DOK4, DOK6, DONSON, DPY19L1, DRC8, DUSP6, ECHDC1, ECT2, EDNRB, EFNA1, EGFR, EIF2S1, EIF4A1, ELMOD1, ELN, ELOVL5, EMILIN2, EMP2, EMX2, ENTHD1, ENTREP1, EOGT, EPCAM, ERLEC1, ESCO1, ETS2, EXPH5, FA2H, FABP5, FAM3C, FBXL16, FBXW7, FCGBP, FCGR2A, FCGR2B, FCGR3A, FCRLA, FDCSP, FERMT1, FGFR2, FGFR3, FLVCR1, FN1, FNDC3B, FOXQ1, FRAT2, FRZB, FSTL5, FTH1, FTL, FUCA2, FYB1, GABRE, GATM, GBP1, GBP5, GDF15, GDPD2, GFOD1, GGH, GJB2, GK, GLRX2, GNLY, GOLT1B, GON7, GPM6B, GPR180, GPR183, GPR34, GPR65, GPT2, GRHL2, GRHL3, GSDME, GSTA2, GSTO1, GSTT2, GZMA, GZMB, GZMK, H2AZ1, HERC5, HES5, HEXB, HEY1, HLA-DPA1, HLA-DQA1, HLA-DQB1, HLA-DRA, HLA-DRB3, HLA-DRB4, HLA-DRB5, HLF, HLTF, HMGA2, HNRNPDL, HNRNPLL, HOXA9, HPS3, HRK, HS3ST2, HSD17B11, HSP90AA1, HSPA4, HSPA5, ICAM1, IDO1, IFI16, IFI30, IFI44, IFI44L, IFT81, IGSF6, IKBIP, IKZF1, IL13RA2, IL1B, IL20RA, IL20RB, IL22RA1, IL2RA, IL37, INHBB, IPPK, IRX3, IRX4, ITGA1, ITGB3, JAML, KCNJ13, KCNS3, KDELR2, KDF1, KLF5, KLF8, KLK1, KLK11, KLRC3, KLRD1, KRR1, KRT15, KRT16, KRT23, KRT31, KRT6C, KRT77, KRT78, KRTAP4-7, KYNU, LAD1, LAMA1, LAMB4, LAP3, LAPTM5, LCP2, LDAF1, LDHA, LFNG, LGALS7, LHFPL2, LIG4, LILRB1, LIN7B, LIPA, LNPEP, LONRF1, LPGAT1, LPL, LPXN, LRATD2, LRP4, LRP8, LRRFIP1, LUC7L3, LUM, LY6D, LY96, LYPD1, LYSMD4, MAD2L1, MAGI1, MAPKBP1, MCL1, MELTF, METTL21A, METTL9, MICAL2, MME, MMP12, MMP3, MND1, MNDA, MOCS2, MORF4L1, MPEG1, MRAP2, MRC1, MS4A4A, MS4A6A, MSMB, MSMO1, MSR1, MTDH, MTERF3, MTPN, MTRES1, MYO10, MYOF, NAMPT, NBN, NCEH1, NDC80, NDUFAF6, NDUFB5, NEDD4L, NFIB, NGEF, NHSL3, NMNAT3, NMU, NNT, NOP53, NOX4, NPL, NPM1, NPR3, NPY1R, NR4A3, NRAS, NT5E, NTF4, NUAK1, NUDT10, NUDT11, NUF2, OAS3, OPA1, OPN3, OSTC, OVOL1, OVOL2, PACC1, PAIP1, PANX1, PARP9, PBK, PCDH11Y, PCGF3, PCSK1, PDE4B, PDLIM3, PDZD2, PFN2, PGLYRP4, PHACTR1, PHLDA1, PHTF1, PHTF2, PIK3C2G, PIK3R3, PKIA, PLA2G7, PLAC8, PLAGL1, PLCL2, PLEK, PLEKHA1, PLEKHG5, PLSCR1, PON3, PPM1H, PPP1R3C, PRAME, PRDX3, PRKD3, PRXL2C, PSAT1, PSMA4, PSMC6, PTGS2, PTP4A2, PTPN21, PTPRC, PTPRF, PUS7L, PZP, RAB1A, RAB27A, RAB31, RAB7B, RABEP1, RALBP1, RAN, RASSF4, RBM26, RBM34, RBMS1, RCN1, RGMB, RGS1, RGS20, RHBDL2, RHOBTB3, RHOQ, RIC3, RNASE1, RNF166, RPF2, RPRD1A, RPRML, RRM2, RSAD2, RSF1, RSL24D1, RSPH1, RSPO1, RXRA, S100A7, S100A8, S100A9, S100B, SAMHD1, SAMSN1, SAP30BP, SAT1, SBDS, SCARA5, SCARB2, SCEL, SCGB1D1, SCOC, SDC2, SDCBP, SDR16C5, SDSL, SEC24B, SEC24D, SELE, SERPINA12, SERPINE2, SGK1, SH2B3, SH3BGRL, SHC1, SLC16A6, SLC20A1, SLC38A6, SLC43A3, SLC7A11, SLC7A5, SLCO2B1, SLITRK6, SMARCA5, SMARCE1, SNRPC, SNX10, SOAT1, SOD2, SP110, SPP1, SRP72, SRP9, SRSF10, ST8SIA1, STAR, STAT1, STEAP1, STK17A, SULT1E1, SUPT3H, SYT17, SYTL2, TAC1, TARP, TBC1D8, TBC1D8B, TBC1D9, TCEA3, TCEAL9, TCN1, TCP1, TDO2, TFAP2B, TFB2M, TFEC, TFRC, THEMIS2, TIMP1, TIPRL, TLR7, TMED5, TMEM125, TMEM132B, TMEM140, TMEM14A, TMEM154, TMEM25, TMEM254, TMSB10, TNC, TNFAIP6, TNFRSF21, TNFRSF25, TNFSF4, TP63, TPP1, TPRG1, TRIB2, TRIM7, TSNAX, TSPAN5, TUBA4A, TUFT1, TXNDC9, UACA, UBD, UBE2V2, UCHL5, UGT3A2, UPP1, USP13, USP14, USP18, VAV3, VCAM1, VMP1, VNN2, VPS54, WFDC5, WIF1, WIPF1, WNT3, WNT4, XAF1, XKR4, ZBTB1, ZNF146, ZNF273, ZNF395, ZNF577, ZNF697, ZNF750, ZSCAN18, ZSCAN4
Column: 12916_2017_851_MOESM1_ESM.xls-S11-Unnamed_2

Genes (1622): A2M, AADAC, AADACL2, AADAT, ABCA12, ABCA13, ABCE1, ABHD12B, ABHD5, ABHD6, ABLIM1, ABLIM2, ABTB3, ACAD9, ACADL, ACAP3, ACAT2, ACKR3, ACOT7, ACP3, ACSL3, ACSL4, ADAM19, ADAM28, ADAMTS20, ADAMTS4, ADAMTS5, ADCY1, ADGRA3, ADGRD2, ADGRF4, ADGRL3, ADH1A, ADH1C, ADH7, ADIRF, ADM, ADORA2B, ADORA3, ADRB2, ADTRP, AEBP1, AFDN, AFG2A, AGO4, AGPAT5, AGPS, AGT, AHNAK, AHNAK2, AHRR, AIM2, AJUBA, AKAP6, AKR1B10, AKR1C1, AKR1C3, ALDH2, ALDH3A2, ALOX12, ANG, ANGPT1, ANGPTL5, ANK3, ANKRD10, ANKRD22, ANKRD35, ANKRD37, ANKRD7, ANLN, ANO1, ANO4, ANO8, ANP32E, ANXA2, ANXA3, ANXA5, ANXA7, ANXA8, ANXA9, AOPEP, AP1S2, APBB1IP, APCDD1, API5, APIP, APOC1, APOL6, AQP1, AQP3, AQP9, AR, ARAP3, AREG, ARG1, ARHGAP15, ARHGAP18, ARHGAP21, ARHGAP23, ARHGEF4, ARHGEF5, ARL4A, ARL6IP1, ARMCX3, ARPC1B, ARPP21, ARRDC4, ASAP3, ASB9, ASCL2, ASGR1, ASNS, ASPA, ASPM, ATAD2, ATL1, ATM, ATP11C, ATP13A5, ATP5PF, ATP6V1C1, ATP6V1C2, AUTS2, AXIN2, AZGP1, B3GALT4, B3GNT2, B4GALT5, B4GALT6, BAG1, BAHCC1, BAIAP2, BANK1, BAX, BBOX1, BCAN, BCAT1, BCL11A, BCL11B, BCL2A1, BCL2L10, BCL6, BCORL1, BDKRB1, BDKRB2, BDP1, BEX5, BFAR, BICD1, BICD2, BIRC5, BLM, BLMH, BLTP3A, BMAL2, BMP7, BNC1, BRCA1, BRIP1, BRIX1, BSPRY, BST2, BTBD16, BTC, BTG3, BTN3A1, BUB1, BUB1B, C11orf52, C14orf132, C14orf39, C17orf58, C19orf33, C1GALT1, C1QA, C1QB, C1QL1, C1QTNF7, C1orf116, C1orf198, C2, C2CD5, C3AR1, C3orf52, C7orf25, C8orf48, CA12, CA13, CA2, CA6, CALU, CAMK1D, CAMKK1, CAMKMT, CAPNS2, CAPRIN1, CARD10, CARD18, CARD19, CARD8, CAST, CAV2, CAVIN1, CBFB, CBR1, CBX3, CBX7, CCDC120, CCDC3, CCDC34, CCDC50, CCDC6, CCDC68, CCDC74B, CCDC80, CCL13, CCL23, CCL27, CCL4, CCL8, CCN5, CCN6, CCNA2, CCPG1, CCR1, CCR7, CCT5, CD19, CD1A, CD1D, CD1E, CD2, CD209, CD24, CD247, CD28, CD300A, CD34, CD38, CD3D, CD3E, CD44, CD48, CD53, CD5L, CD72, CD83, CD86, CD8A, CD9, CDC25A, CDC42BPA, CDC50B, CDC5L, CDC6, CDC7, CDCA2, CDCA5, CDCA8, CDCP1, CDH1, CDH13, CDH19, CDH22, CDH3, CDHR1, CDK2AP1, CDKL2, CDKN1C, CDKN2A, CDS1, CDSN, CEACAM6, CEBPA, CEBPG, CEBPZ, CELSR1, CENPA, CENPF, CENPI, CENPK, CENPN, CENPP, CEP55, CEP68, CERS3, CES5A, CFAP251, CFAP43, CFD, CFH, CFHR3, CFI, CGGBP1, CGNL1, CGREF1, CHD1L, CHEK1, CHEK2, CHMP4C, CHODL, CHORDC1, CHRNA9, CHST11, CIP2A, CISD1, CIT, CITED2, CITED4, CKAP2, CKAP2L, CKB, CKLF, CKM, CKMT1B, CKS1B, CKS2, CLCA2, CLCA4, CLDN1, CLDN12, CLDN23, CLDN5, CLDN8, CLEC3B, CLIC3, CLIC4, CLIP4, CLN8, CLXN, CMTM7, CNFN, CNIH3, CNN3, CNTNAP3, COL11A2, COL12A1, COL13A1, COL17A1, COL21A1, COL27A1, COL4A5, COL4A6, COLEC11, CORIN, CORO6, COXFA4L3, CPA3, CPAP, CPE, CPNE5, CPXM2, CR1L, CR2, CRABP2, CRCT1, CRIP1, CRISPLD1, CRNKL1, CRY2, CRYBG2, CRYM, CSAG1, CSAG2, CSAG3, CSGALNACT1, CST6, CSTA, CTHRC1, CTNNBIP1, CTPS1, CTSB, CTSV, CXADR, CXCL10, CXCL11, CXCL12, CXCL13, CXCL14, CXCL8, CXCL9, CXCR4, CXCR5, CYB5A, CYB5D1, CYB5R2, CYBB, CYP26B1, CYP2C9, CYP2E1, CYP2J2, CYP3A4, CYP3A5, CYP3A7, CYP4B1, CYP4F2, CYP4F3, CYP4F8, CYP4X1, CYRIB, DAAM1, DAB2, DACH1, DACT1, DACT2, DARS2, DAZ2, DAZL, DBF4, DCAF13, DCBLD2, DCN, DDB2, DDR1, DDX17, DDX18, DEFB1, DEGS1, DEK, DENND2C, DFFB, DGAT2, DGCR2, DGCR6L, DHCR24, DHCR7, DHFR, DHRS1, DHX40, DIAPH3, DKK3, DLC1, DLG2, DLG3, DLG5, DLGAP5, DLL1, DLL3, DLX1, DMKN, DNA2, DNAH14, DNAH3, DNAI3, DNAJB2, DNAJC10, DNAJC2, DNM1L, DOCK10, DOCK11, DOCK3, DOK4, DONSON, DPP6, DPY19L1, DPY19L3, DPY19L4, DSC1, DSC3, DSCC1, DSG1, DSG3, DSP, DST, DTL, DUOX1, DUOX2, DUSP1, DUSP14, DUSP6, DYRK3, E2F3, E2F5, E2F7, ECHDC3, ECT2, EDEM3, EDN1, EDN2, EFHC2, EFNA1, EFNB2, EFS, EGFR, EGLN3, EGR1, EGR2, EIF5B, ELAPOR2, ELF5, ELL2, ELL3, ELMOD1, ELN, ELOVL4, ELOVL5, ELOVL7, EME1, EMILIN2, EMP2, EMX2, ENO3, ENTHD1, ENTPD3, ENTPD6, EPB41L4B, EPCAM, EPDR1, EPHA3, EPHA4, EPHX2, EPN2, EPN3, EPS8, EPYC, EREG, ERO1A, ESCO2, ESR1, ESRP1, ESYT3, ETNK1, ETS2, ETV1, EXO1, EXOSC6, EXPH5, EZR, F11R, F13A1, FA2H, FABP5, FAM107A, FAM110A, FAM135A, FAM13C, FAM162A, FAM167A, FAM174A, FAM216A, FANCA, FANCD2, FANCI, FAP, FASTKD2, FASTKD3, FAXDC2, FBLN1, FBXL16, FBXO5, FBXW7, FCER1A, FCER1G, FCGBP, FCGR2A, FCGR3A, FCGR3B, FCRL1, FCRL5, FDCSP, FERMT1, FERRY3, FGF13, FGF5, FGFBP1, FGFR2, FGFR3, FHL2, FIGNL1, FKBP11, FLG, FLOT1, FLRT2, FLRT3, FLVCR1, FMN2, FMNL3, FN1, FNDC1, FNDC3B, FOXD3, FOXQ1, FRZB, FUCA2, FUT1, FUT2, FYB1, FZD10, FZD3, FZD5, G2E3, G6PC1, GABRB1, GABRE, GABRG2, GALNT3, GALNT5, GALNT7, GAN, GAREM1, GAS2L1, GAS7, GASK1B, GATA3, GATM, GBP1, GBP5, GCK, GCNT2, GDA, GDF15, GDPD2, GFOD1, GGT1, GIMAP2, GIPC2, GIT2, GJA1, GJB2, GJB6, GLDN, GLIS1, GLS, GLTP, GNAI1, GNG2, GOLT1B, GORAB, GP1BB, GPATCH4, GPD1, GPLD1, GPM6B, GPR18, GPR180, GPR34, GPR62, GPR65, GPR85, GPR87, GPT2, GRAMD1C, GREM2, GRHL2, GRHL3, GRK3, GSDME, GSTA2, GSTA3, GSTA4, GSTT1, GXYLT1, GZMB, H2AC15, H4C3, H4C4, H4C8, HAL, HAS3, HAUS6, HAVCR2, HCAR3, HDC, HDGFL3, HEATR1, HEBP2, HERC4, HERC5, HES2, HES5, HEY1, HHEX, HIP1R, HLF, HLTF, HMCN1, HMG20A, HMGA2, HMGCR, HMGCS1, HMMR, HNMT, HOMER2, HOOK1, HOXA7, HOXA9, HPGD, HPS1, HPS3, HPS5, HRH1, HRK, HS6ST1, HS6ST2, HSD11B1, HSPA13, HSPA1A, HSPA4L, HSPB1, HSPD1, HSPH1, HYCC1, ICAM1, ID1, ID2, ID4, IDE, IDO1, IFI16, IFI30, IFI44, IFI44L, IFIT2, IFNLR1, IFT57, IFT81, IGF2BP3, IGFL2, IGLL1, IGSF6, IGSF9, IKBIP, IKZF1, IL11RA, IL13RA2, IL18, IL1B, IL1R2, IL1RAP, IL1RN, IL20RA, IL20RB, IL22RA1, IL2RA, IL33, IL36G, IL36RN, IL37, ILF3, IMPA1, IMPA2, INAVA, INHBB, INPP5F, INTS8, IPPK, IQGAP2, IRF6, IRGC, IRX3, IRX4, IRX5, ISM1, ISYNA1, ITGA1, ITGAL, ITGB2, ITGB3, ITK, ITM2A, IVL, JAG1, JAK3, JCHAIN, JUP, KANK1, KBTBD2, KBTBD8, KCNJ10, KCNJ2, KCNK1, KCNN4, KCTD1, KCTD11, KCTD15, KCTD4, KDELR2, KDF1, KHDC4, KIAA0930, KIAA1586, KIF11, KIF18A, KIF1B, KIF23, KIRREL1, KIT, KITLG, KLF4, KLF5, KLF8, KLHL23, KLHL41, KLK1, KLK10, KLK11, KLK5, KLK7, KLK8, KLRD1, KMO, KNTC1, KRAS, KRT1, KRT10, KRT13, KRT14, KRT15, KRT16, KRT17, KRT2, KRT23, KRT31, KRT33A, KRT34, KRT5, KRT6B, KRT6C, KRT75, KRT77, KRT78, KRTAP9-4, KRTDAP, LAD1, LAMA1, LAMA3, LAMB1, LAMB3, LAMB4, LAMC2, LAPTM5, LARS1, LCE1E, LCE1F, LCE2A, LCE2B, LCE2C, LCE3B, LCE3D, LCN2, LCP2, LDAF1, LDHB, LDLR, LEF1, LEPR, LEPROTL1, LFNG, LGALS3, LGALS7, LGALSL, LGI3, LHFPL2, LILRB1, LILRB2, LIMK2, LIN7B, LIPA, LIPC, LMNB1, LMO1, LMOD3, LNPEP, LNX1, LOC102724197, LOC389831, LONP2, LOXL3, LPGAT1, LPIN1, LPXN, LRATD1, LRIG1, LRIG3, LRP12, LRP4, LRP8, LRRC1, LRRC32, LRRC39, LRRC8E, LRRCC1, LRRTM4, LSG1, LSS, LUC7L3, LUM, LY6D, LY6G6C, LY6K, LY96, LYAR, LYPD1, LYPD3, LYPD5, LYSMD4, MAB21L2, MAD2L1, MAF, MAGEA1, MAGEA10, MAGEA2B, MAGI1, MAK16, MAL, MAL2, MALL, MAN1B1, MAOA, MAP4K4, MAP4K5, MAP7, MAPK13, MAPKBP1, MARCHF1, MARVELD2, MBOAT2, MCF2L, MCM10, MCM8, MCPH1, MDM4, MEF2C, MELK, MELTF, MERTK, METAP1D, METRNL, MFAP4, MFSD2A, MGP, MGST1, MGST2, MIA2, MICAL2, MICB, MKLN1, MLLT10, MMP12, MMP13, MMP16, MMP3, MND1, MNMIP1, MPEG1, MPP7, MPPED2, MPZL2, MRAS, MRPL42, MRTFB, MS4A4A, MS4A6A, MSH6, MSMB, MSMO1, MSN, MSR1, MTBP, MTDH, MTERF1, MTERF3, MTFR2, MTHFD1L, MTHFD2L, MTIF2, MTMR6, MTR, MTRR, MUC15, MUCL1, MYBL1, MYBPC1, MYH3, MYO5B, MYO5C, MYO6, MYOF, MYOZ2, NAMPT, NANOG, NANOS1, NAP1L2, NARS2, NASP, NAV2, NBN, NCAPG2, NCAPH, NCBP2, NCEH1, NCOR1, NCR1, NCS1, NDC80, NDFIP2, NDRG1, NEBL, NEDD4L, NEO1, NES, NET1, NFIB, NFIX, NFKBIA, NFKBIE, NFS1, NGEF, NHSL3, NIBAN2, NID2, NIPAL2, NIPSNAP3A, NLGN1, NLRC3, NLRP1, NLRX1, NMNAT3, NMU, NNMT, NNT, NOD2, NOM1, NOP58, NOX4, NPR3, NPTX1, NPY1R, NR1D1, NR2F1, NR2F2, NR4A1, NRIP1, NSD2, NT5DC3, NTF4, NTN1, NTRK2, NUAK1, NUDCD1, NUDT3, NUDT4, NUF2, OAS3, OCA2, OCIAD2, ODF2, ODF2L, ODR4, OIT3, OLFML2A, OPA1, OSBPL2, OSR2, OVOL1, OVOL2, P2RY8, P3H2, PACC1, PAK1IP1, PAK6, PAMR1, PARD6G, PARP1, PARP9, PARPBP, PBK, PCDH11Y, PCDH15, PCDH7, PCGF3, PCLAF, PCM1, PCSK2, PDE4B, PDE7A, PDGFRL, PDLIM3, PDZD2, PDZK1IP1, PER2, PERP, PGAP4, PGBD1, PGGHG, PGLYRP4, PHACTR1, PHF20L1, PHF8, PHLDA1, PHTF1, PHTF2, PHYHD1, PIERCE2, PIF1, PIK3C2G, PIK3R3, PIKFYVE, PIM1, PIMREG, PKD2, PKDREJ, PKP3, PLA1A, PLA2G3, PLA2G4A, PLA2G4B, PLAC8, PLAGL1, PLAT, PLCL2, PLD1, PLD4, PLEK, PLEK2, PLEKHA1, PLEKHA7, PLEKHA8, PLEKHG3, PLEKHG5, PLK1, PLP1, PLPP3, PLPP5, PLPPR4, PMS2, PNPT1, PNRC1, POC1B, POF1B, POGLUT2, POLQ, POLR1B, PON3, POT1, POU2AF1, PPARGC1A, PPAT, PPFIBP1, PPHLN1, PPIC, PPL, PPM1H, PPP1CC, PPP1R13L, PPP1R14C, PPP1R9A, PPP2R2C, PPP2R3A, PPP4R4, PPP6R1, PRC1, PRDM13, PRDX2, PRKAR2B, PRKCI, PRP4K, PRR11, PRRX2, PRSS16, PRSS2, PRSS22, PSAT1, PSMC3IP, PTGER3, PTGS1, PTN, PTPN13, PTPN21, PTPN3, PTPRC, PTPRF, PTPRN2, PTPRS, PTTG1, PTTG2, PUS7, PUS7L, PYHIN1, PZP, RAB11A, RAB11FIP1, RAB11FIP4, RAB25, RAB3D, RAB7B, RABEP1, RAD18, RAD54L, RAI2, RALBP1, RANBP17, RAP2B, RAPGEF1, RAPGEFL1, RASAL2, RASEF, RASGEF1C, RASGRP3, RASIP1, RASSF4, RASSF8, RBM26, RBP1, RCAN3, RCN1, RDH12, RESF1, RFC4, RGMB, RGS1, RGS20, RHBDL2, RHOQ, RIC3, RIF1, RIPK4, RIPOR2, RLBP1, RNASE2, RNF128, RNF141, RNF166, RNH1, RORA, RPGR, RPL13, RPL7A, RPN2, RPRML, RPTN, RRM2, RRN3, RSAD2, RSPH1, RSPO1, RTKN2, RTP4, RTTN, RUMY1, RUNDC3B, RUNX2, RUSC2, RWDD4, RXRA, S100A1, S100A14, S100A16, S100A2, S100A4, S100A7, S100A8, S100A9, S100B, S100P, S1PR5, SACS, SALL1, SAMD10, SAMD9, SAMD9L, SAMHD1, SAMSN1, SASH1, SASS6, SBNO1, SCARA5, SCARB2, SCEL, SCGB1D1, SCGB1D2, SCGB2A2, SCHIP1, SCN11A, SCNN1A, SCRN2, SDC1, SDCBP, SDR16C5, SDSL, SEMA3A, SEMA3B, SEMA6A, SEPTIN9, SERP1, SERPINA12, SERPINB13, SERPINB2, SERPINB3, SERPINB4, SERPINB7, SERPINB8, SERPINE2, SERTAD4, SESTD1, SFRP2, SFRP4, SGK1, SGMS1, SGPP2, SH2B3, SH2D1A, SH3BGRL2, SH3D19, SH3PXD2A, SH3TC2, SH3YL1, SHC4, SHCBP1, SHROOM2, SHROOM3, SIGLEC1, SIX4, SKA1, SKA2, SKA3, SLAMF7, SLC10A3, SLC16A10, SLC16A14, SLC16A5, SLC19A3, SLC20A1, SLC22A23, SLC22A3, SLC24A3, SLC25A13, SLC26A4, SLC26A7, SLC27A6, SLC2A1, SLC2A13, SLC2A4RG, SLC30A6, SLC31A2, SLC37A3, SLC38A1, SLC38A6, SLC39A2, SLC40A1, SLC43A3, SLC46A2, SLC5A1, SLC6A14, SLC6A15, SLCO2B1, SLIT2, SLITRK6, SLPI, SLURP1, SMAD1, SMARCA5, SMARCC2, SMC2, SMC4, SMCHD1, SMPD3, SMPDL3A, SMPX, SMS, SMYD1, SNTB1, SNX10, SNX21, SNX4, SNX5, SOCS6, SOD3, SOHLH1, SORD, SORL1, SOWAHC, SOX11, SOX2, SOX7, SP110, SP5, SP8, SPACA9, SPAG5, SPATA18, SPINK1, SPINK5, SPINT2, SPP1, SPRR1A, SPRR1B, SPRR2B, SPRR2D, SPRR2G, SPRR4, SPRY2, SPRY4, SPTA1, SPTLC3, SPTSSB, SQLE, SQOR, SRD5A1, SRSF7, ST3GAL2, ST3GAL6, STAR, STARD3NL, STARD5, STAT1, STEAP1, STK17A, STMN2, STON1, STOX2, STRADB, STRIP2, STXBP6, STYK1, SULF1, SULT1E1, SULT2B1, SYNE2, SYNGR2, SYNJ1, SYNM, SYNPO2, SYT17, SYTL1, TAC1, TACC2, TACSTD2, TAF1A, TBC1D31, TBC1D7, TBC1D8, TBX1, TBX2, TC2N, TCERG1L, TCN1, TFAP2B, TFB2M, TFCP2L1, TFEC, TFPI2, TGDS, TGM1, THBD, THBS4, THEMIS2, THSD4, TIA1, TIGD7, TIMELESS, TIPARP, TIPRL, TK1, TLCD3A, TLR2, TLR4, TLR7, TM7SF2, TMC5, TMED5, TMEM125, TMEM132A, TMEM132B, TMEM135, TMEM154, TMEM204, TMEM230, TMEM25, TMEM254, TMEM263, TMEM33, TMEM45A, TMEM45B, TMEM64, TMEM67, TMEM79, TMPRSS11F, TMPRSS4, TNFRSF21, TNFRSF25, TNFSF4, TNS3, TNS4, TOB1, TOLLIP, TOM1L2, TOP2A, TOR1AIP2, TP53AIP1, TP63, TPD52L1, TPM1, TPM2, TPM3, TPPP3, TPRG1, TPST1, TRA2A, TRAF3IP3, TRAF5, TRAM1, TRIB2, TRIM29, TRIM38, TRIM49, TRIM7, TRIM9, TRO, TRPM1, TRPM8, TSLIG3A, TSNARE1, TSNAX, TSPAN5, TSPAN8, TSPYL1, TSPYL5, TTC17, TTN, TUBA4A, TUBB2A, TUBB4B, TUBB6, TUFT1, TUSC1, TUSC3, TWIST2, TXN, TYMS, TYRP1, TYW3, UBAC1, UBD, UBE2C, UBE2T, UBR4, UGGT1, UGT1A6, UGT3A2, UHRF1, UNC93A, USP34, USP47, VAMP8, VANGL1, VAV1, VAV3, VCAM1, VCX, VCX2, VCX3A, VIPR1, VIT, VNN2, VPS13D, VPS41, VSNL1, VWC2, VXN, WARS1, WDFY1, WDFY3, WDHD1, WDR72, WFDC5, WHRN, WIF1, WIPF1, WNT11, WNT16, WNT3, WNT4, XAF1, XG, XKR4, XKRX, XPO1, YBX3, YIPF4, YOD1, ZBTB10, ZBTB34, ZBTB41, ZBTB43, ZC2HC1A, ZC3H12A, ZEB2, ZFP36L2, ZFYVE21, ZMYM2, ZMYND8, ZNF106, ZNF143, ZNF146, ZNF185, ZNF207, ZNF215, ZNF229, ZNF23, ZNF26, ZNF264, ZNF273, ZNF281, ZNF283, ZNF3, ZNF302, ZNF354A, ZNF404, ZNF449, ZNF45, ZNF451, ZNF473, ZNF512, ZNF587, ZNF644, ZNF664, ZNF697, ZNF708, ZNF750, ZRANB2, ZSCAN4
Column: 12916_2017_851_MOESM1_ESM.xls-S12-Unnamed_2

Paper: PMC5458482 (part 2 of 7)
